Paper: PMC7037681
Gene lists read by software from the paper's tables and supplementary files (Rummagene). Names were converted to human gene symbols, whatever the organism studied; row order is not kept.

Column: ijms-21-00782.nxml--Primers
Caption: water regime on the expressions of Cu/Zn SOD, Fe/Mn SOD, and CAT were found (**Table 2**)  Output of two-way ANOVA for the interactive effects of drought stress and nano-ZnO on the gene relative expression in maizeCu/Zn SODFe/Mn SODCATAPXTDCASMTCOMTSNAT
Genes (5): AANAT, APEX1, ASMT, CAT, COMT
